Gene lists read by software from the paper's tables and supplementary files (Rummagene). Names were converted to human gene symbols, whatever the organism studied; row order is not kept.

Genes (8): C12orf57, C2, C3, C4A, C5, C6, C7, C9
Column: om5c00239_si_001.pdf-6-Table_S6_Bond_Lengths_in_Å_for_for; om5c00239_si_001.pdf-11-Table_S8_Torsion_Angles_in_for; om5c00239_si_001.pdf-22-C8

Genes (6): C2, C3, C4A, C5, C6, C7
Column: om5c00239_si_001.pdf-8-Fe_dpa_2_Cl2_2CH3OH; om5c00239_si_001.pdf-19-Fe1

Genes (7): C12orf57, C3, C4A, C5, C6, C7, C9
Column: om5c00239_si_001.pdf-17-C2; om5c00239_si_001.pdf-22-C12

Paper: PMC12848960
